Paper: PMC2881880
Gene lists read by software from the paper's tables and supplementary files (Rummagene). Names were converted to human gene symbols, whatever the organism studied; row order is not kept.

Column: 1476-4598-9-115.nxml--Unnamed_0
Caption: observations, lower levels of transcripts of genes involved in early DNA damage detection and p5**3**  Transcript levels of prognosis gene markers in B cells of CLL patients before treatment with fludarabineATMBLMCDK2AP1DCLRE1AMYCPCNASULF2TP53UMPSXPC
Genes (10): ATM, BLM, CDK2AP1, DCLRE1A, MYC, PCNA, SULF2, TP53, UMPS, XPC

Column: 1476-4598-9-115-S6.XLS-SAM_Output-Unnamed_3
Caption: treatment. The genes identified by SAM analysis can be found in the Additional file **6**  Additional file 6SAM analysis of regulated genes in B cells of resistant and sensitive CLL patients. Genes up-regulated in cells of resistant and sensitive CLL patients were identified after 24h of treatment with fludarabine in vivo. The gene expression profiles from both groups were directly compared by a SAM 2-class analysis (unpaired, 100 permutations). The false discovery rate (FDR) was set at 5% and only significant genes were exported. The score d denotes the standardized change in expression  Click here for file
Genes (453): ABCA7, ABCE1, ABI2, ACBD5, ACTG1, ADPRM, ADRM1, ADSS2, AEN, AGBL3, AIDA, AIM2, AKAP1, ALDH9A1, ANAPC13, ANAPC5, ANKRA2, AP3B1, APAF1, APRT, ARF1, ARHGAP12, ARHGEF3, ARL4A, ARMC8, ARPC1B, ASB3, ASCC3, ATF6, ATG16L2, ATIC, ATP2B1, ATP2C1, ATP6V1C1, ATP6V1D, ATXN3, AURKB, AZIN1, BACE2, BAX, BBC3, BLM, BLOC1S2, BOD1L1, BOLA1, BRD1, BRD4, BYSL, BZW2, C14orf93, C19orf25, C1GALT1C1, C1QBP, C2CD2, C6orf120, C9orf40, CAD, CALHM2, CANX, CAPN15, CASP3, CCDC47, CCL3, CCL4L1, CCNG1, CCT5, CD1D, CD44, CDC37L1, CDKN1A, CHCHD4, CHD4, CHFR, CHPT1, CHRNA1, CIAO2B, CKS2, CLASRP, CLNS1A, CLTC, CMSS1, CNOT7, COL4A3, COLQ, COPB1, COPS8, CORO1C, COX5A, CRAMP1, CRBN, CRIPT, CRMP1, CROT, CRYZL1, CSNK1E, CSRNP1, CSTB, CTBS, CTSK, CYP4V2, DCLK3, DDB2, DDIT3, DDIT4, DNMBP, DRC8, DTX3L, EBAG9, ECD, EIF4EBP2, EIF4EBP3, EIF5, EIF5B, ELAVL1, ELOB, EMC2, EN1, ENO1, EPS15, ERC1, ERH, ETFRF1, ETV6, EVI2A, EXOSC5, F11R, FADS3, FASTKD2, FBXL5, FBXO17, FBXO4, FEM1C, FGFR4, FHIP2A, FIP1L1, FMR1, FNDC11, FNIP1, FOXP1, FUBP1, FUT4, FZD3, GAB2, GADD45A, GADD45B, GGNBP2, GNL3, GORASP2, GPRASP1, GSPT1, GTF2H2, H2AC17, H2AC18, H3-3A, HCRTR1, HDAC7, HMGCR, HOXA1, HSD17B12, HSD17B4, HSDL2, IDI1, IER5, IFIH1, IFITM1, IL13RA1, IL17RB, IL23A, IL6, IMPA2, IRF8, ISG20, JAKMIP3, JMJD1C, JRKL, KCNN4, KDSR, KIFAP3, KLF8, KLF9, KLHDC2, KLHL36, KLHL5, KLHL8, KLHL9, KPNA3, LAIR1, LAMTOR1, LEO1, LRRFIP2, LRRK2, MAN2A2, MAP1LC3B, MAP4K3, MAP4K4, MARCHF7, MARF1, MBNL2, MDM2, MED17, MED28, MED9, MEGF6, METTL1, METTL22, MFRP, MID1IP1, MIMS1, MIS12, MLPH, MMD, MMP25, MNT, MOAP1, MORF4L2, MRPL12, MRPL24, MRPL57, MRTO4, MSMO1, MTARC2, MTMR9, MYC, MYO1F, NADSYN1, NBEAL1, NDUFB2, NDUFS4, NEK2, NHP2, NHSL3, NIFK, NIPBL, NME1, NOAZFP, NOTCH1, NOTCH2, NR3C2, NRIP1, NUCLEOLIN, NUDT3, NXT1, ODC1, ODF2L, OGFRL1, OPA1, ORAI2, ORAI3, P2RY10, PAK1IP1, PAX2, PCM1, PCNA, PCYT1B, PDCD7, PDIA5, PDXK, PER1, PFDN4, PGAP3, PGBD3, PGLYRP4, PHACTR4, PHF20, PJA2, PKLR, PLA2G1B, PLCE1, PLCG1, PLCL2, PLEKHB2, PLK2, PLK3, PMAIP1, PNPLA2, PNRC1, POLH, POLR3GL, PPM1A, PPM1B, PPP1R14A, PPP1R15A, PPP1R2, PPP4R3A, PPP4R3B, PRDM15, PRKAG2, PRKX, PRPF19, PSD3, PSMA2, PSMA5, PSMB3, PSME4, PTP4A1, PTPMT1, PUDP, PUM2, QSOX1, RAB11FIP2, RAB37, RAB5C, RAD21L1, RAD51C, RANBP1, RAP1B, RBBP6, RBM25, RBM26, RBM33, RC3H1, RCOR3, RCSD1, REG1A, RELB, RELT, RETSAT, REV3L, RGS2, RHBDL1, RHEB, RHOQ, RMC1, RMDN3, RNASEH2C, RORA, RPA4, RPL13, RPL22, RPL35, RPN1, RPS14, RPS15A, RPS27L, RPUSD2, RREB1, RRS1, RSRP1, SAMD9, SBNO2, SEC24B, SEC24D, SEC62, SERINC1, SERPINF1, SETBP1, SGMS1, SGSH, SH2D2A, SLC11A2, SMIM14, SMURF1, SNRPG, SNX19, SNX29, SP100, SPDYE1, SPINK1, SPTLC2, SRM, SRPRB, SRSF7, STAMBPL1, STARD4, STARD9, STK10, STK38, STK4, STRADB, STRBP, STX7, SUCLA2, SULF2, SYNCRIP, SYNDIG1, TAGAP, TARDBP, TASL, TBC1D5, TCF12, TFAP4, THAP1, TIMM13, TMEM147, TMEM243, TMEM267, TMEM268, TMEM64, TMEM86A, TMT1A, TMUB2, TNFRSF10B, TNFSF9, TRAPPC10, TRIM13, TRIM32, TST, TTC8, TUBB6, TXNIP, TYROBP, TYSND1, U2AF1, UBAP1, UBE2E2, UBE2E3, UBR5, UGCG, UMPS, UPK3B, USP20, USP3, UVRAG, VCL, VDAC1, VPS13B, VTI1A, VXN, WDFY1, WDR26, WDR3, WDR43, WDR82, WEE1, WHRN, WNT3, WWOX, XKR6, XPC, YAE1, YBX1, YIPF5, YPEL5, YRDC, YTHDC1, ZBTB17, ZBTB20, ZC3H7A, ZCCHC10, ZEB2, ZFP30, ZFP36L2, ZFP62, ZMAT3, ZNF107, ZNF135, ZNF331, ZNF397, ZNF442, ZNF529, ZNF549, ZNF608, ZNF830
